Paper: PMC8202205 (part 1 of 10)
Gene lists read by software from the paper's tables and supplementary files (Rummagene). Names were converted to human gene symbols, whatever the organism studied; row order is not kept.

Column: NIHMS1706275-supplement-Table_S1.xlsx-iPSC_D0_-_Mesend_D2-ENSEMBL
Caption: the differentiation process by an assay for transposase accessible chromatin with high-throughput sequencing (ATAC-seq) (**Table S1**)
Genes (2411): A2ML1, AARD, AASDHPPT, AASS, ABCA8, ABCA9, ABCC4, ABCC9, ABCE1, ABI1, ABI3BP, ABLIM1, ABRA, ABRACL, ABRAXAS1, ABTB2, ABTB3, ACKR1, ACKR3, ACSL5, ACSL6, ACTBL2, ACTL7B, ACTL8, ACTRT1, ACVR1, ACYP2, ADAD1, ADAM20, ADAM22, ADAM29, ADAM9, ADAMTS1, ADAMTS17, ADAMTS18, ADAMTS19, ADAMTS3, ADAMTSL1, ADARB1, ADCY1, ADCY2, ADCY8, ADD1, ADD3, ADGB, ADGRA3, ADGRB2, ADGRB3, ADGRF1, ADGRL2, ADGRL3, ADGRL4, ADGRV1, ADH1B, ADH1C, ADK, ADRA1A, ADRA2A, ADRB2, AFAP1, AFAP1L2, AFF2, AGAP1, AGBL4, AGMO, AGR2, AGR3, AGTPBP1, AGTR1, AHCYL1, AHI1, AHR, AIG1, AIMP1, AJAP1, AK4, AKAIN1, AKAP12, AKAP13, AKAP19, AKAP7, AKIRIN2, AKTIP, ALDH1A1, ALDH1A2, ALDH1A3, ALDH1B1, ALDH1L2, ALDH8A1, ALG10B, ALG14, ALK, ALOX5AP, ALPG, ALPK2, ALPP, ALX1, AMOT, AMOTL1, AMY1A, ANGPT1, ANGPT2, ANK2, ANK3, ANKEF1, ANKFN1, ANKH, ANKK1, ANKRD22, ANKRD30A, ANKRD44, ANKRD46, ANKRD50, ANKRD6, ANKRD7, ANKS1B, ANO3, ANO4, ANO5, ANO6, ANXA1, ANXA10, ANXA13, ANXA5, AOAH, AOPEP, APBB2, APCS, APLNR, APMAP, APOB, APP, AR, ARAP2, ARB2A, ARF1, ARFGEF1, ARG1, ARHGAP10, ARHGAP15, ARHGAP18, ARHGAP20, ARHGAP22, ARHGAP24, ARHGAP42, ARHGEF10, ARHGEF26, ARHGEF28, ARID1B, ARK2C, ARK2N, ARL14EP, ARL4C, ARL5B, ARL6IP6, ARNT2, ARRDC3, ARX, ASB12, ASB17, ASCC3, ASCL1, ASNSD1, ASPHD2, ASPM, ASTN1, ASTN2, ATF5, ATG10, ATIC, ATP10B, ATP11A, ATP12A, ATP13A5, ATP23, ATP2B1, ATP4B, ATP6AP2, ATP6V0A2, ATP6V0D2, ATP8A1, ATP8A2, ATP9B, ATRNL1, ATXN1, ATXN7L1, ATXN7L3B, AUTS2, AVPR1A, AXDND1, AXIN2, AZIN1, B3GALNT1, B3GALNT2, B3GALT1, B3GALT2, B3GALT5, B3GNT2, BAAT, BAIAP2L2, BAK1, BANK1, BANP, BARD1, BARHL2, BBOX1, BBS9, BBX, BCAR3, BCAS3, BCAT1, BCHE, BCKDHB, BCL10, BCL11B, BCL2A1, BCL2L14, BDH1, BEND5, BET1, BFSP2, BIN1, BIVM, BLVRA, BMAL1, BMP10, BMP2, BMPER, BMPR1B, BNC2, BNIP3, BOC, BOD1L2, BPIFB2, BPNT2, BRDT, BRINP1, BRINP2, BRINP3, BTBD3, BTBD9, BUB3, BUD13, C10orf90, C11orf42, C11orf71, C11orf87, C11orf91, C11orf96, C12orf42, C18orf54, C19orf25, C1D, C1QL3, C1QTNF4, C1QTNF7, C1orf21, C1orf87, C3orf80, C4orf17, C4orf33, C5orf63, C6, C8orf34, C8orf48, C9orf72, CA10, CA8, CAAP1, CAB39, CABCOCO1, CABS1, CACHD1, CACNA1B, CACNA1C, CACNA1D, CACNA1E, CACNA2D1, CACNB4, CACNG3, CACNG8, CADM1, CADM2, CADPS, CADPS2, CALCR, CALML5, CALN1, CAMK1G, CAMK4, CAP2, CAPN12, CAPN2, CAPN8, CAPSL, CAPZA2, CAPZA3, CARNMT1, CAST, CAVIN2, CAVIN4, CBLB, CBLN2, CBR4, CBY2, CC2D2A, CCDC102B, CCDC112, CCDC117, CCDC141, CCDC148, CCDC150, CCDC178, CCDC179, CCDC196, CCDC24, CCDC34, CCDC50, CCDC59, CCDC6, CCDC71L, CCDC80, CCDC81, CCDC85A, CCK, CCKBR, CCM2, CCN3, CCN4, CCNA1, CCNG1, CCNY, CCSER1, CCSER2, CCT6B, CD109, CD200, CD200R1L, CD226, CD28, CD36, CD47, CD8A, CDC40, CDC42BPB, CDC42EP3, CDC42EP4, CDCA7L, CDH10, CDH11, CDH12, CDH13, CDH18, CDH2, CDH20, CDH23, CDH4, CDH5, CDH6, CDH7, CDH8, CDH9, CDIN1, CDK14, CDK15, CDK5RAP2, CDK6, CDKAL1, CDKL4, CDKN2AIP, CDKN3, CDYL, CELF4, CEMIP2, CENPC, CENPF, CENPW, CEP128, CEP162, CEP44, CER1, CERS3, CES1, CFAP126, CFAP20DC, CFAP221, CFAP418, CFAP61, CFHR2, CFHR3, CFTR, CGGBP1, CGNL1, CHI3L2, CHRM2, CHRM3, CHRM4, CHSY3, CILP2, CISD1, CITED1, CLDN14, CLDN2, CLDN23, CLEC14A, CLEC3B, CLEC4E, CLIC5, CLINT1, CLIP2, CLNK, CLOCK, CLPTM1L, CLRN1, CLSTN2, CLVS1, CLVS2, CLYBL, CMAS, CMBL, CMTM3, CNBD1, CNDP1, CNDP2, CNGA3, CNGA4, CNKSR2, CNNM1, CNOT2, CNTN3, CNTN4, CNTN5, CNTNAP2, CNTNAP4, CNTNAP5, COBLL1, COL11A1, COL12A1, COL13A1, COL19A1, COL21A1, COL22A1, COL25A1, COL26A1, COL28A1, COL4A1, COL5A2, COL6A2, COL9A1, COLEC12, COMMD8, COPS8, CORIN, CORO2B, COX18, COX20, COXFA4, CPA6, CPLX2, CPM, CPN2, CPNE4, CPNE8, CPO, CPT1C, CPXCR1, CR1L, CRABP1, CRACD, CRB1, CRBN, CRIM1, CRIP3, CRISP1, CRISPLD1, CSGALNACT1, CSMD1, CSMD2, CSMD3, CSNK1A1L, CSNK1G1, CSNK2A3, CSTF2T, CT83, CTAGE1, CTIF, CTNNA2, CTNNB1, CTNND2, CTRB2, CTTNBP2, CTXN3, CUBN, CWC22, CWF19L1, CWF19L2, CXADR, CXCR4, CXXC4, CYLC2, CYP26B1, CYP2C9, CYRIA, CYTH3, CYTH4, CYTIP, DAB1, DAB2, DACH1, DACT1, DACT2, DAD1, DAOA, DAPK2, DAW1, DAZL, DCAF12L2, DCAF4L1, DCAF4L2, DCAF8L1, DCBLD1, DCBLD2, DCC, DCDC1, DCHS2, DCLK2, DCP2, DCT, DCX, DDHD1, DDI1, DDX1, DDX10, DDX18, DDX4, DDX47, DECR1, DEK, DEMA1, DENND2B, DENND4C, DENND5B, DEPDC1, DGKB, DGKD, DGKG, DGKI, DHFR2, DHRS3, DHX15, DHX36, DIAPH3, DICER1, DIO2, DIPK2A, DISP1, DKK1, DKK2, DLC1, DLG2, DLG5, DLGAP1, DLK1, DMAC1, DMD, DMRT2, DMRTA1, DMRTB1, DMXL2, DNAAF10, DNAH11, DNAH14, DNAH5, DNAH6, DNAJB9, DNAJC1, DNAJC15, DNALI1, DNER, DNM3, DOCK10, DOCK4, DOCK8, DPH6, DPP10, DPP4, DPPA3, DPY19L2, DPYD, DRC8, DRD2, DSC1, DSCAML1, DSEL, DTL, DTNA, DTWD2, DUSP10, DUSP26, DUSP6, DYNC1I1, DYNC1LI1, DYNC2H1, DYNLRB2, DYRK2, DZIP1, DZIP3, E2F3, E2F7, E2F8, EBF1, EBF2, EBI3, EBLN1, ECRG4, EDIL3, EDN1, EDN2, EDN3, EDNRA, EDNRB, EEA1, EEF1E1, EEF2KMT, EFCAB14, EFNA5, EFNB1, EGFLAM, EHF, EHMT1, EIF2AK3, EIF3H, EIF3M, EIF4E, EIPR1, ELAPOR2, ELAVL2, ELAVL4, ELMO1, EMC2, EMCN, EMILIN2, EML1, EMP2, ENO1, ENOSF1, ENPP1, ENTPD1, ENTREP1, EPAS1, EPB41L2, EPB41L3, EPG5, EPHA10, EPHA3, EPHA4, EPHA6, EPHA7, EPHB1, EPO, EPS8, ERBB4, ERBIN, ERC1, ERC2, ERCC6L2, ERG28, ERGIC2, ERI3, ERICH3, ERMN, ESM1, ESR1, ESRRG, ETAA1, ETNK1, ETNPPL, ETS1, ETV1, EVX1, EXOC6, EXOC6B, EXOG, EXOSC9, EXT1, EXTL1, EYA4, EYS, FABP12, FABP5, FAM110B, FAM124A, FAM124B, FAM133A, FAM135B, FAM13C, FAM163A, FAM170A, FAM171A1, FAM174A, FAM174B, FAM180A, FAM181B, FAM184A, FAM20A, FAM3C, FAM47B, FAM76B, FAM78B, FAM9C, FANCL, FANK1, FAP, FAR2, FAT1, FAT3, FAXC, FBN1, FBN2, FBP2, FBXL13, FBXL17, FBXL7, FBXO33, FBXO34, FBXO36, FBXO4, FBXW12, FER, FERD3L, FERMT1, FGF10, FGF12, FGF14, FGF20, FGF7, FGFR2, FHDC1, FHIP1A, FHL2, FIGN, FILIP1, FIRRM, FLI1, FLRT2, FLRT3, FLYWCH2, FMN2, FMO4, FMR1, FNDC1, FNIP1, FOCAD, FOXB2, FOXC1, FOXK1, FOXL2, FOXN4, FOXP1, FOXP2, FRAT1, FREM1, FREM2, FREM3, FRG1, FRMD4B, FRRS1L, FRY, FRYL, FRZB, FSCB, FSD1, FSHR, FSIP2, FSTL1, FSTL5, FTMT, FTO, FUT8, FUT9, FYB2, FYN, FZD1, FZD8, GAB1, GAB2, GABRA2, GABRB1, GABRB2, GABRG1, GABRG2, GABRP, GADL1, GALC, GALNT10, GALNT13, GALNT15, GALNT2, GALNT7, GALNTL6, GALR1, GAP43, GAREM1, GASK1B, GATA3, GATB, GBE1, GBP6, GC, GCFC2, GCNT2, GCNT3, GDF10, GDNF, GDPD5, GEM, GFRA1, GFRA2, GFRA4, GGPS1, GHITM, GHR, GJA1, GJB5, GLCCI1, GLDN, GLI2, GLI3, GLP2R, GLRA1, GLRA3, GLRB, GLRX3, GLT1D1, GLUD2, GLUL, GMDS, GMNC, GMPR, GNA12, GNA14, GNAI1, GNAI3, GNAL, GNAS, GNB4, GNG4, GOLGA7, GOLM1, GORAB, GOT2, GP2, GPAM, GPATCH2L, GPC5, GPC6, GPD2, GPM6A, GPR137C, GPR149, GPR176, GPR19, GPR26, GPR37, GPR39, GPR45, GPR78, GPT2, GRAMD2B, GRB14, GREB1, GRIA1, GRIA3, GRIA4, GRID1, GRID2, GRIK2, GRIK3, GRIN2B, GRM1, GRM3, GRM7, GRM8, GSC, GSDMC, GSG1, GTPBP10, GUCY1A1, GUCY1A2, GULP1, GYPA, GYPB, GYPC, HABP2, HACD2, HACE1, HAL, HAPLN1, HAS2, HCN1, HDAC2, HDAC7, HDAC9, HDGFL1, HECTD2, HECW2, HES1, HEY1, HGF, HHIPL2, HHLA1, HIBCH, HINT1, HLF, HLX, HMCN1, HMGCLL1, HMHB1, HNF1B, HNMT, HNRNPA3, HNRNPAB, HNRNPD, HNRNPM, HNRNPR, HOMER2, HPCAL1, HPGDS, HPS1, HRH4, HS3ST1, HS3ST3A1, HS3ST4, HS3ST5, HS6ST1, HS6ST3, HSBP1, HSD17B4, HSF2, HSP90AA1, HSPB3, HSPB8, HTR1A, HTR1B, HTR1F, HTR2A, HTR7, HYAL4, HYDIN, IBTK, ICA1, ID2, IDO2, IDS, IER5, IFI44L, IFIT1B, IFITM5, IFRD1, IFT70B, IFT80, IGF1R, IGFBP1, IGFBP3, IGFBP7, IGLL1, IGSF10, IGSF5, IGSF8, IKBKE, IKZF1, IKZF2, IL12RB2, IL15, IL16, IL17F, IL1RAPL1, IL1RAPL2, IL23R, IL26, IL7, IL9, IMPA1, IMPG1, IMPG2, INHBA, INPP4B, INSC, INTS10, INTU, IPCEF1, IPMK, IPO5, IPO8, IQGAP2, IRAK1BP1, IRAK3, IRF2BPL, IRS2, IRX1, IRX3, IRX6, ISL1, ITGA1, ITGA8, ITGA9, ITGB1, ITGB5, ITGBL1, ITIH5, ITM2A, ITM2B, ITPKA, ITPR1, ITPRID1, ITSN1, IZUMO3, JADE1, JAG1, JARID2, JMY, KANSL1L, KARS1, KATNAL1, KAZN, KBTBD8, KCMF1, KCNA4, KCNAB1, KCNB2, KCND2, KCNH1, KCNH2, KCNH5, KCNH7, KCNH8, KCNIP3, KCNIP4, KCNJ2, KCNJ3, KCNJ5, KCNK13, KCNK2, KCNMA1, KCNMB2, KCNN2, KCNQ3, KCNQ5, KCNS3, KCNT2, KCNU1, KCNV1, KCNV2, KCTD15, KCTD3, KDM4C, KHDRBS2, KHDRBS3, KIAA1217, KIF12, KIF13B, KIF21A, KIF26B, KIF2A, KIF2B, KIF4B, KIF5B, KIFAP3, KIFC3, KIRREL3, KISS1, KITLG, KIZ, KL, KLF12, KLF3, KLF4, KLF5, KLF6, KLF7, KLHL13, KLHL14, KLHL29, KLHL31, KLRC1, KY, KYNU, LAMA2, LAMA4, LAMP5, LANCL3, LATS2, LAYN, LBH, LBR, LCA5, LCLAT1, LCORL, LCP1, LDB2, LDLRAD3, LEF1, LGSN, LHFPL6, LHX1, LHX5, LHX8, LHX9, LIG4, LIMCH1, LIN7A, LINGO1, LINGO2, LIPF, LMO3, LMO7, LMOD2, LMX1A, LMX1B, LNPEP, LONRF2, LONRF3, LOX, LPAR1, LPIN1, LPIN2, LPP, LRATD1, LRATD2, LRBA, LRCOL1, LRFN2, LRFN5, LRIG1, LRIG3, LRMDA, LRP12, LRRC15, LRRC17, LRRC20, LRRC40, LRRC4C, LRRC55, LRRC7, LRRC72, LRRC74A, LRRIQ1, LRRIQ3, LRRK2, LRRN1, LRRN3, LRRTM1, LRRTM3, LRRTM4, LRTM1, LSAMP, LSM3, LSM6, LTA4H, LTBP1, LTBP2, LURAP1L, LUZP2, LY96, LYPD1, LYPD6, LYPD6B, LYST, LYZL2, LYZL4, LZTS1, M1AP, MAB21L4, MACF1, MACIR, MACROD2, MAD2L1, MAF, MAFF, MAGEA11, MAGEA4, MAGEA8, MAGEB16, MAGEB18, MAGEB2, MAGEF1, MAGEL2, MAGI1, MALT1, MAML3, MAMLD1, MAN1A1, MAN2A1, MANBAL, MANEA, MAP10, MAP1B, MAP2, MAP3K13, MAP3K4, MAP3K5, MAP3K7, MAP7, MAP9, MAPK10, MARCHF1, MARCHF10, MARCHF11, MARCHF4, MARCHF5, MARCKS, MARK1, MAST4, MAT2B, MATCAP2, MATN2, MB21D2, MBL2, MBNL1, MBNL2, MBOAT1, MBP, MBTPS2, MC4R, MCC, MCTP2, MDFIC, MDGA2, MDH1, ME3, MECOM, MED12L, MED30, MED4, MEDAG, MEF2C, MEIS1, MESD, MET, METTL13, METTL15, METTL4, MFGE8, MFSD1, MFSD2B, MFSD6, MFSD6L, MGAM, MGAT4C, MGAT5, MICAL2, MINAR1, MINDY3, MIS18BP1, MKI67, MKLN1, MKRN2OS, MLLT10, MLN, MLYCD, MME, MMP13, MMP16, MMRN1, MMUT, MPHOSPH6, MPZL1, MRC2, MRGPRX1, MROH2B, MROH9, MRPL13, MRPL15, MRPL19, MRPL46, MRPS28, MRPS30, MRTFB, MSI1, MSI2, MSR1, MT1H, MTBP, MTDH, MTERF1, MTF2, MTMR8, MTNR1A, MTNR1B, MTSS1, MTUS2, MUC7, MX2, MYH11, MYL1, MYLK3, MYO10, MYO15A, MYO16, MYO1B, MYO3B, MYOC, MYOCD, MYOF, MYOM2, MYPN, MYRIP, MYT1L, MZT1, NAALAD2, NAALADL2, NAB1, NAF1, NALCN, NALF1, NAP1L3, NARS2, NAT10, NAV3, NBAS, NCAM1, NCKAP5, NDFIP1, NDFIP2, NDN, NDST3, NDST4, NEB, NEBL, NECAB1, NEDD1, NEDD4, NEDD9, NEFL, NEGR1, NEIL3, NEK10, NEK11, NEK7, NELL1, NELL2, NEO1, NET1, NEURL1B, NFASC, NFATC1, NFE2L3, NFIA, NFIB, NFKB1, NFKBIA, NFXL1, NGF, NHLRC3, NHS, NHSL1, NIBAN1, NINL, NIPA2, NIPSNAP3A, NKAIN2, NKX2-2, NKX2-5, NKX2-8, NKX6-1, NLGN1, NLGN4X, NLGN4Y, NMBR, NMD3, NMNAT3, NMUR2, NNMT, NOBOX, NOCT, NOD1, NOL4, NOS1, NOVA1, NOX3, NOX4, NPAS3, NPNT, NPSR1, NPTXR, NPVF, NPY, NR1D2, NR1H4, NR3C1, NR3C2, NR4A2, NR4A3, NR5A2, NRAP, NREP, NRG1, NRG3, NRG4, NRL, NRN1, NRP2, NRXN1, NRXN3, NSFL1C, NSMAF, NT5C1B, NT5E, NTAN1, NTM, NTN1, NTNG1, NTRK2, NTRK3, NUAK1, NUBP1, NUDT12, NUF2, NUP133, NUP35, NUS1, NWD2, NXN, NXNL2, NYAP2, OAS2, OC90, ODC1, ODF4, OGFRL1, OLFM3, OLFM4, OLFML3, ONECUT1, OPA1, OPCML, OPRK1, OPRM1, OPTC, OPTN, OR10AG1, OR51B6, OR51V1, OR52E6, OR52J3, OR52K2, OR5A2, OR5K3, OR5T1, OR6F1, OR6V1, OR6Y1, OR9Q1, ORM1, OSBPL10, OSBPL1A, OSBPL3, OSBPL6, OSBPL8, OSR1, OSTF1, OSTN, OTOGL, OTOL1, OTOR, OTULINL, OXCT1, OXR1, P2RY1, P2RY14, P3H2, PABPC4L, PACRG, PAG1, PAK3, PAK5, PALLD, PALMD, PAM, PANK3, PAPOLA, PAPOLB, PAPPA, PAPPA2, PAPSS1, PAQR3, PARD3, PARD3B, PARL, PARP8, PARPBP, PATJ, PAX2, PAX6, PBDC1, PBOV1, PBX1, PCCA, PCDH10, PCDH15, PCDH17, PCDH18, PCDH20, PCDH7, PCDH9, PCDHGC3, PCGF5, PCLO, PCMTD1, PCNX1, PCNX2, PCSK2, PCSK5, PCSK9, PDCD6IP, PDE10A, PDE11A, PDE3A, PDE4B, PDE4D, PDE5A, PDHA2, PDIA4, PDK4, PDSS2, PDZD2, PDZRN3, PDZRN4, PELI2, PEX2, PEX5L, PF4, PGK1, PGR, PGRMC2, PHETA1, PHF14, PHF19, PHF21B, PHF3, PHKB, PHLDA1, PHLPP1, PHTF2, PHYHIPL, PIAS4, PICALM, PID1, PIEZO2, PIGK, PIK3C2A, PIK3C3, PIK3CG, PIK3R1, PIK3R6, PIKFYVE, PIN1, PIP5K1B, PIRT, PITX2, PJA1, PKHD1, PKIA, PKIB, PKM, PKN2, PKNOX2, PLA2G4A, PLAG1, PLB1, PLCB1, PLCB4, PLCG2, PLCL1, PLD1, PLD5, PLEK2, PLEKHA5, PLEKHA7, PLEKHG3, PLET1, PLK2, PLK4, PLOD2, PLPP3, PLPP7, PLPPR1, PLPPR5, PLRG1, PLSCR4, PLSCR5, PLXDC2, PLXNA2, PLXNA4, PMCH, PMP2, PNPT1, PODXL, POF1B, POFUT3, POLR2F, POM121L12, POT1, POTEC, POU2AF2, POU2AF3, POU3F2, POU3F3, POU4F1, POU4F2, POU4F3, POU6F2, PPARGC1A, PPARGC1B, PPFIA2, PPM1A, PPM1H, PPM1L, PPME1, PPP1R15B, PPP1R16B, PPP1R3A, PPP2R2A, PPP2R2B, PPP2R3A, PPP2R5A, PPP3CA, PPP4R1, PRAG1, PRDM1, PRDM14, PRDM6, PRDM9, PRELID2, PREX2, PRICKLE1, PRIM2, PRKAR2B, PRKG1, PRKN, PRL, PRLH, PRLR, PRM1, PRMT6, PRMT8, PRNP, PROKR2, PROS1, PROSER1, PROX1, PRPF18, PRR16, PRR20D, PRRC2C, PRSS1, PRTFDC1, PRTG, PRUNE2, PSAT1, PSD3, PSD4, PSIP1, PSKH2, PTBP2, PTCHD4, PTER, PTGER4, PTGFR, PTGR3, PTGS2, PTH2R, PTHLH, PTN, PTPN14, PTPN20, PTPRC, PTPRD, PTPRJ, PTPRK, PTPRM, PTPRR, PTPRT, PTPRU, PTPRZ1, PUM3, PUS7L, PXDNL, PYDC2, PYROXD1, QKI, QRFPR, QTMAN, RAB20, RAB31, RAB38, RAB39A, RAB3B, RAB3GAP2, RAB3IP, RABGAP1L, RAD23B, RAD51AP2, RAET1L, RAG2, RAI14, RALB, RALGAPA2, RALYL, RAMP3, RAP1B, RAP2A, RAP2B, RAPGEF2, RARB, RASEF, RASGEF1B, RASGEF1C, RASSF10, RASSF3, RASSF8, RASSF9, RBBP8, RBFOX1, RBM20, RBM26, RBM33, RBM43, RBM46, RBMS1, RBMS3, RCAN2, RCN1, RD3, RDH14, RDX, REG3G, RELL1, RERGL, RFC3, RFPL4B, RFTN2, RFX3, RFXAP, RGMA, RGMB, RGS1, RGS13, RGS17, RGS18, RGS2, RGS21, RGS22, RGS3, RGS7, RGS9, RHOBTB3, RHPN2, RICTOR, RIMBP2, RIMS1, RIOX2, RIPK2, RIT2, RMP64, RND3, RNF112, RNF133, RNF144A, RNF180, RNF19A, RNF213, RNF217, RNF220, RNF43, RNLS, RNPC3, ROBO1, ROBO2, ROPN1L, ROR2, RORA, RORB, RP1, RPA3, RPA4, RPE, RPGRIP1, RPGRIP1L, RPH3A, RPL22L1, RPRM, RPS24, RPS29, RPS6KA2, RPS6KA3, RPS6KA6, RPS6KC1, RPSA, RPTOR, RREB1, RRP15, RSL24D1, RSPO4, RSU1, RTL3, RTP1, RTP4, RUBCN, RUNX1, RXFP2, RXRA, RYK, RYR2, S100A16, SALL1, SALL3, SAMD12, SAMD13, SAMD3, SASH1, SATB1, SATB2, SBK3, SC5D, SCAF8, SCEL, SCG2, SCHIP1, SCN2A, SCN3A, SCN5A, SCN7A, SCOC, SCRG1, SCYL3, SDK1, SDK2, SDSL, SEC16B, SEC24B, SEC63, SEL1L, SEMA3A, SEMA3C, SEMA3D, SEMA3E, SEMA5B, SEMA6A, SENP7, SEPTIN7, SERBP1, SERPINB13, SERPINE2, SERPINI1, SESN2, SESN3, SETBP1, SETD7, SFMBT2, SFRP2, SFRP5, SGCD, SGCZ, SGMS1, SGMS2, SGO1, SGPP2, SH2D4B, SH3BGRL, SH3BP5, SH3GL2, SH3RF1, SH3TC2, SHB, SHF, SHISA3, SHISAL2A, SHOC2, SI, SIK3, SIM1, SINHCAF, SIRPA, SIRT1, SIX3, SLAIN1, SLAMF1, SLC10A2, SLC10A7, SLC12A2, SLC13A1, SLC14A2, SLC15A2, SLC15A5, SLC16A14, SLC16A7, SLC17A6, SLC18A1, SLC20A1, SLC22A23, SLC22A4, SLC24A5, SLC25A13, SLC25A26, SLC25A51, SLC26A7, SLC27A6, SLC28A3, SLC2A9, SLC30A8, SLC35A4, SLC35B3, SLC35D1, SLC35D2, SLC35F1, SLC36A1, SLC36A2, SLC38A6, SLC39A10, SLC44A5, SLC46A1, SLC46A2, SLC46A3, SLC4A4, SLC5A12, SLC5A7, SLC6A15, SLC6A5, SLC6A6, SLC71A1, SLC7A13, SLC8A1, SLC8A3, SLC9A5, SLC9C2, SLCO1A2, SLCO1B3, SLCO2A1, SLCO3A1, SLCO4C1, SLCO6A1, SLF1, SLFN12, SLIT3, SLITRK1, SLITRK6, SLX4IP, SMAD3, SMAD6, SMARCA1, SMARCA2, SMARCA5, SMARCAD1, SMC2, SMC6, SMIM15, SMIM21, SMIM31, SMOC2, SMPDL3A, SMTNL2, SNCA, SNED1, SNTB1, SNTG1, SNX16, SNX18, SNX29, SNX7, SOCS6, SORBS2, SORCS1, SORCS3, SORL1, SOSTDC1, SOX14, SOX2, SOX4, SOX5, SOX6, SOX9, SP3, SPACA1, SPACA9, SPAG17, SPAM1, SPANXN1, SPARC, SPATA16, SPATA18, SPATA19, SPATA31D1, SPATA7, SPATA9, SPATS1, SPIN2A, SPMIP3, SPMIP5, SPOCK1, SPOCK3, SPON1, SPP1, SPRED2, SPRR2B, SPRR4, SPRY2, SPRY4, SPSB1, SPTLC3, SPTSSB, SQSTM1, SRCIN1, SRD5A3, SREK1IP1, SRFBP1, SRGAP1, SRGAP3, SRP9, SRSF5, SS18, SST, SSTR1, SSTR2, SSTR4, SSX2IP, ST18, ST3GAL1, ST6GAL2, ST6GALNAC2, ST6GALNAC3, ST6GALNAC5, ST7, ST8SIA1, ST8SIA2, ST8SIA4, ST8SIA6, STAB2, STAC, STC1, STIM2, STK3, STK31, STK38L, STMN2, STON1, STON2, STPG2, STRIP2, STRIT1, STT3B, STX8, STXBP5L, STXBP6, SUCLG1, SUCO, SUFU, SUGCT, SULF1, SULT1B1, SULT6B1, SUMF1, SUMO3, SUN3, SUPT3H, SV2B, SVEP1, SYBU, SYCE1L, SYCP3, SYN2, SYN3, SYNDIG1, SYNDIG1L, SYNE1, SYT1, SYT10, SYT13, SYT16, SYT4, SYT9, SYTL5, TAC1, TACC1, TACR3, TAF1L, TAF2, TAFA2, TAFA4, TANC1, TANK, TARS1, TAS1R2, TBC1D1, TBC1D15, TBC1D2, TBC1D32, TBC1D4, TBC1D5, TBC1D9, TBL1XR1, TBX1, TBX15, TBX18, TBX2, TBX3, TBXAS1, TCERG1L, TCF4, TCF7L1, TCF7L2, TCIM, TDRD3, TECRL, TEKT3, TENM2, TENM3, TENM4, TENT5A, TENT5B, TENT5D, TESPA1, TET2, TEX13C, TEX29, TEX35, TEX47, TEX9, TFAP2B, TFAP2D, TFDP2, TFEC, TFPI, TFPI2, TGFBR2, TGM3, THAP12, THBS1, THOC1, THSD4, THSD7A, THSD7B, THTPA, TIAM1, TIMP3, TINAG, TINCR, TIPARP, TIPE1, TJP2, TK2, TLE1, TLE3, TLE4, TLK1, TLL1, TLR3, TLR4, TM4SF18, TMC1, TMC2, TMCC1, TMCO5A, TMEFF2, TMEM100, TMEM106B, TMEM114, TMEM117, TMEM131L, TMEM132B, TMEM132D, TMEM135, TMEM140, TMEM154, TMEM158, TMEM161B, TMEM163, TMEM168, TMEM181, TMEM182, TMEM200A, TMEM200C, TMEM229A, TMEM232, TMEM233, TMEM242, TMEM254, TMEM26, TMEM38B, TMEM45A, TMEM47, TMEM65, TMEM71, TMPRSS11B, TMPRSS11D, TMPRSS11F, TMPRSS15, TMPRSS5, TMTC1, TMTC2, TMX3, TNFAIP2, TNFRSF11B, TNFRSF21, TNFSF11, TNNI3K, TNP1, TNR, TNRC18, TNS3, TNS4, TOB1, TOM1L1, TOP1, TOP2B, TOPAZ1, TOX, TOX2, TP53BP2, TP63, TPBG, TPD52L3, TPK1, TPO, TPRG1, TRABD2B, TRAM1L1, TRAPPC10, TRAPPC9, TRDN, TREM2, TRERF1, TRIB1, TRIB2, TRIM32, TRIM42, TRIM43, TRIM55, TRIM7, TRIO, TRMT9B, TRPA1, TRPC4, TRPC6, TRPC7, TRPM3, TRPS1, TSEN15, TSHZ2, TSKU, TSLIG3B, TSLP, TSNARE1, TSPAN12, TSPAN17, TSPAN5, TSPAN8, TTBK1, TTC14, TTC29, TTC7B, TTLL9, TTYH2, TUBE1, TUSC3, TUT7, TWF1, TWIST1, TXLNB, TXLNG, TXN2, TYR, TYRP1, TYW5, UBE2E1, UBE2E2, UBE2E3, UBE2K, UBE2NL, UBE2T, UBE2V2, UBR4, UCHL5, UFL1, UFM1, UGCG, UGT2A3, UGT8, UHRF2, UIMC1, ULK4, UNC13C, UNC5D, UNC80, UPK1B, UPK2, UPP2, USF3, USH2A, USP15, USP47, USP6NL, USPL1, UTF1, UTP18, UTRN, UTY, VAMP8, VASH1, VAV3, VCAN, VEGFC, VEPH1, VGLL2, VGLL3, VGLL4, VIPR2, VPS13B, VPS13D, VPS37A, VPS41, VRK1, VRK2, VSTM4, VSTM5, VWA1, VWC2, VWC2L, VWF, WARS1, WARS2, WDR11, WDR27, WDR48, WDR49, WDR64, WDR72, WDR75, WDR81, WEE1, WIPF3, WNK3, WNT4, WNT5A, WSCD2, WWOX, WWTR1, XCL1, XDH, XIRP2, XKR4, XPR1, XRCC4, XRN2, XYLT1, XYLT2, YAE1, YTHDC2, YTHDF3, ZBBX, ZBTB10, ZBTB20, ZBTB7C, ZC2HC1A, ZC3H12C, ZC3HAV1, ZEB2, ZFC3H1, ZFHX4, ZFP42, ZFPM2, ZFR, ZHX2, ZIC1, ZIC3, ZIC4, ZMAT3, ZMAT4, ZMYM4, ZNF133, ZNF185, ZNF267, ZNF280D, ZNF326, ZNF365, ZNF366, ZNF385A, ZNF385B, ZNF385D, ZNF407, ZNF423, ZNF436, ZNF462, ZNF518B, ZNF521, ZNF532, ZNF586, ZNF608, ZNF611, ZNF621, ZNF697, ZNF703, ZNF704, ZNF706, ZNF804A, ZNF827, ZNF90, ZP3, ZPLD1, ZSWIM2, ZWINT
